Gene lists read by software from the paper's tables and supplementary files (Rummagene). Names were converted to human gene symbols, whatever the organism studied; row order is not kept.

Genes (12): ERBB2 FGFR2 IDH1 IDH2 KIT NF1 NRAS PIK3CD ROS1 STAT3 TET2 TP53
Column: DataSheet_2.docx-3-Gene
Caption: RNA-seq data against HALLMARK gene sets. More details on bioinformatics are provided in the **Supplementary Material**  Click here for additional data file

Genes (10): CD19 CD38 ERBB2 IDH1 IDH2 NRAS PIK3CD STAT3 TNFRSF8 TP53
Column: DataSheet_2.docx-5-Targets
Caption: RNA-seq data against HALLMARK gene sets. More details on bioinformatics are provided in the **Supplementary Material**  Click here for additional data file

Genes (5): CD19 CD38 ERBB2 IDH1 KIT
Column: DataSheet_2.docx-6-Target
Caption: RNA-seq data against HALLMARK gene sets. More details on bioinformatics are provided in the **Supplementary Material**  Click here for additional data file

Paper: PMC10008852
